Paper: PMC9898911 (part 2 of 12)
Gene lists read by software from the paper's tables and supplementary files (Rummagene). Names were converted to human gene symbols, whatever the organism studied; row order is not kept.

Column: 12915_2023_1516_MOESM7_ESM.xlsx-Frozen-Gene_name
Genes (2354): AARS1, AARS2, AASDHPPT, ABCA12, ABCB10, ABCB6, ABCB7, ABCC1, ABCC11, ABCD3, ABCE1, ABCF1, ABCF2, ABHD11, ABHD14A, ABHD14B, ABHD16A, ABHD5, ABI1, ABR, ACAA1, ACACA, ACAD11, ACAD8, ACAD9, ACADL, ACADM, ACADS, ACADSB, ACADVL, ACAT1, ACAT2, ACBD3, ACE, ACLY, ACO1, ACO2, ACOT6, ACOT7, ACOT9, ACOX1, ACP2, ACP3, ACSF2, ACSL1, ACSL3, ACSL4, ACSL5, ACSS1, ACSS2, ACTBL2, ACTG1, ACTN1, ACTN4, ACTR10, ACTR1A, ACTR1B, ACTR2, ACTR3, ADA, ADAM10, ADAR, ADD1, ADD3, ADGRG1, ADH4, ADI1, ADK, ADPGK, ADPRS, ADRM1, ADSS2, AEBP1, AFDN, AFG3L2, AFP, AGA, AGL, AGO1, AGO2, AGPAT4, AGPS, AGR2, AGRN, AHCY, AHNAK, AHSA1, AIFM1, AIMP1, AIMP2, AK1, AK2, AKR1B1, AKR7L, ALAD, ALB, ALCAM, ALDH16A1, ALDH18A1, ALDH1A1, ALDH1A3, ALDH1L1, ALDH1L2, ALDH3A2, ALDH3B1, ALDH4A1, ALDH6A1, ALDH7A1, ALDH9A1, ALDOA, ALDOC, ALOX15B, ALPL, AMDHD1, AMDHD2, AMPD2, AMPD3, ANGPTL2, ANK1, ANK2, ANKFY1, ANKRD22, ANP32A, ANXA1, ANXA11, ANXA2, ANXA3, ANXA4, ANXA5, ANXA6, ANXA7, ANXA8L1, ANXA9, AOC3, AP1B1, AP1M1, AP1M2, AP1S1, AP2A1, AP2A2, AP2B1, AP2M1, AP3B1, AP3M1, APBB1, APEH, APEX1, API5, APLP2, APMAP, APOA1, APOBR, APOE, APOO, APP, APPL1, APRT, AQR, ARAF, ARCN1, ARF4, ARF6, ARFGAP1, ARFGAP2, ARFGAP3, ARFGEF1, ARFIP1, ARFIP2, ARG1, ARG2, ARHGAP1, ARHGAP18, ARHGDIA, ARHGEF2, ARL1, ARL6IP5, ARL8B, ARMCX3, ARMH3, ARPC1A, ARPC1B, ARPC2, ARPC3, ARPC4, ARRB1, ARSA, ARVCF, ASAH1, ASCC3, ASNS, ASPH, ASPRV1, ATAD3A, ATG4B, ATIC, ATL3, ATP13A1, ATP1A1, ATP1B1, ATP2A2, ATP2B1, ATP2B4, ATP2C1, ATP5F1A, ATP5F1B, ATP5F1C, ATP5F1D, ATP5IF1, ATP5MG, ATP5PB, ATP6AP1, ATP6AP2, ATP6V0A1, ATP6V0D1, ATP6V1A, ATP6V1B2, ATP6V1C1, ATP6V1D, ATP6V1E1, ATP6V1H, ATXN10, ATXN2L, AUH, AUP1, B3GAT3, B3GNT3, B4GALT5, B4GALT7, B4GAT1, BAG3, BAG6, BAIAP2, BAK1, BAX, BCAM, BCAR1, BCAT1, BCAT2, BCKDHB, BCKDK, BCL2L13, BCS1L, BDH1, BGN, BICD2, BID, BIRC6, BLMH, BLVRA, BLVRB, BMP1, BMP2K, BMPER, BOLA2B, BPI, BPNT1, BRK1, BSG, BST1, BTD, BUB3, BZW1, BZW2, C1QBP, C2, C3, C5orf34, C8B, CA9, CAB39, CAD, CALD1, CALR, CAMK2D, CAMLG, CAND1, CANT1, CANX, CAP1, CAPG, CAPN1, CAPN2, CAPN5, CAPN6, CAPNS1, CAPS, CAPZA1, CAPZA2, CAPZB, CARHSP1, CARMIL1, CARS1, CASK, CASP14, CASP6, CAST, CASTOR1, CAT, CAV1, CAVIN1, CAVIN3, CBFB, CBR3, CBS, CC2D1A, CCAR1, CCAR2, CCDC22, CCDC47, CCDC90B, CCT2, CCT3, CCT4, CCT5, CCT6A, CCT8, CD109, CD151, CD302, CD44, CD79A, CD82, CD9, CDA, CDC23, CDC37, CDC42, CDC50A, CDC73, CDCP1, CDH1, CDH13, CDH3, CDIPT, CDK1, CDK4, CDK6, CDKN2AIP, CEACAM1, CELF1, CEP192, CEP250, CERT1, CES5A, CFB, CFL1, CGN, CHCHD3, CHID1, CHKB, CHL1, CHORDC1, CHP1, CIAO2B, CILP2, CKAP4, CKAP5, CKB, CKMT1A, CLDN3, CLIC1, CLIC4, CLINT1, CLPB, CLPX, CLSTN1, CLTA, CLTC, CLU, CLUH, CNBP, CNDP2, CNN1, CNN3, CNOT1, CNOT12, CNOT9, CNP, CNPY2, CNPY4, COASY, COBLL1, COG1, COG7, COL12A1, COL14A1, COL15A1, COL1A1, COL1A2, COL3A1, COL4A1, COL5A2, COL6A1, COL6A3, COLGALT1, COMMD2, COMMD4, COMMD9, COMT, COMTD1, COPA, COPB1, COPB2, COPE, COPG1, COPG2, COPS2, COPS3, COPS4, COPS7A, COPS8, COQ6, CORO1A, CORO1B, CORO1C, CORO7, COX4I1, COX5A, COX5B, COXFA4L2, CP, CPA4, CPD, CPNE2, CPNE3, CPOX, CPSF1, CPSF2, CPSF3, CPSF6, CPT1A, CPT2, CRABP2, CRIP2, CRK, CRKL, CROT, CRTAP, CRYAB, CRYBG1, CRYL1, CS, CSDE1, CSE1L, CSNK1A1, CSNK1G1, CSNK2A1, CSNK2A2, CSNK2B, CSPG4, CSTB, CSTF1, CSTF2, CTBP1, CTBP2, CTH, CTNNA1, CTNNA2, CTNNB1, CTNNBL1, CTNND1, CTPS1, CTPS2, CTSA, CTSB, CTSC, CTSD, CTSH, CTSL, CTSZ, CTTN, CUL1, CUL2, CUL3, CUL4A, CUTA, CYB5R1, CYB5R3, CYBC1, CYBRD1, CYC1, CYP1B1, CYP27A1, CYP2R1, CYP4F22, CYP51A1, CYRIB, DAD1, DAG1, DARS1, DAZAP1, DBN1, DBNL, DCAF1, DCAF8, DCPS, DCTN1, DCTN2, DCTN3, DCTN4, DCTPP1, DCXR, DDAH1, DDAH2, DDB1, DDOST, DDT, DDX1, DDX17, DDX19A, DDX21, DDX23, DDX27, DDX39A, DDX39B, DDX3X, DDX46, DDX47, DDX5, DDX50, DDX6, DECR1, DECR2, DEGS2, DERL1, DES, DGAT1, DHCR7, DHODH, DHRS1, DHRS13, DHRS2, DHRS7, DHX15, DHX30, DHX36, DHX58, DHX9, DIAPH1, DIP2B, DIS3, DKC1, DLAT, DLD, DLG1, DLST, DNAJB1, DNAJB11, DNAJB2, DNAJC10, DNAJC11, DNAJC13, DNAJC6, DNAJC7, DNASE1L1, DNM1L, DNM2, DNMT1, DNPEP, DOCK1, DOCK5, DOCK9, DOHH, DPM1, DPP3, DPP4, DPP7, DPY19L3, DPYD, DPYSL2, DRG2, DSC1, DSG1, DSG2, DSP, DSTN, DTNA, DUT, DYNC1H1, DYNC1I2, DYNLT3, DYRK1B, DYRK3, ECH1, ECHDC1, ECHDC2, ECHS1, ECI1, ECM1, EDC4, EDIL3, EEA1, EEF1B2, EEF1D, EEF1E1, EEF1G, EEF2, EEF2K, EEFSEC, EFCAB8, EFEMP1, EFEMP2, EFL1, EFTUD2, EGFR, EHD1, EHD2, EHD4, EHHADH, EHMT2, EIF2B2, EIF2B4, EIF2S1, EIF2S2, EIF2S3, EIF3A, EIF3B, EIF3D, EIF3E, EIF3F, EIF3G, EIF3I, EIF3K, EIF3L, EIF3M, EIF4A1, EIF4A2, EIF4A3, EIF4B, EIF4EBP3, EIF4G1, EIF4G2, EIF4G3, EIF4H, EIF5A, EIF6, ELAC2, ELAVL1, ELL, ELMO2, ELMO3, ELOB, ELOVL1, ELP3, EMC1, EMC2, EMC6, EMD, EMILIN1, EML2, EML3, EML4, ENAH, ENDOD1, ENDOU, ENO1, ENO2, ENPP1, ENTPD3, EOGT, EPB41L2, EPCAM, EPHA1, EPHA2, EPHB3, EPHX1, EPHX3, EPM2AIP1, EPPK1, EPRS1, EPS8, EPS8L1, EPS8L2, EPX, ERAP1, ERC1, ERGIC1, ERGIC3, ERH, ERLEC1, ERLIN2, ERMP1, ERO1A, ERP29, ERP44, ESD, ESRP1, ESYT1, ESYT2, ETF1, ETFA, ETFB, ETFDH, ETHE1, EVPL, EWSR1, EXOC1, EXOC2, EXOC3, EXOC4, EXOC5, EXOC6B, EXOC7, EXOSC2, EXOSC3, EXOSC6, EZR, F11, F13A1, F2, FA2H, FABP3, FABP4, FAF2, FAH, FAM110A, FAM114A1, FAM120A, FAM162A, FAM234A, FAM91A1, FARSA, FARSB, FASN, FASTKD4, FAT1, FAT2, FBLIM1, FBLL1, FBLN1, FBLN5, FBN1, FBP1, FBXL8, FBXO2, FBXO3, FBXO7, FCSK, FDFT1, FDPS, FDX1, FDXR, FECH, FERMT1, FERMT2, FERMT3, FGB, FGL2, FH, FHOD1, FIS1, FKBP10, FKBP15, FKBP1A, FKBP4, FLII, FLNA, FLNB, FLNC, FLOT1, FMR1, FN1, FN3KRP, FOCAD, FOLH1, FOLR1, FRMD8, FRRS1, FSCN1, FTH1, FUBP1, FUBP3, FUCA1, FXR1, FZD7, G3BP1, G6PD, GAA, GABPA, GAK, GAL3ST2, GALE, GALK1, GALK2, GALNS, GALNT2, GALNT6, GALT, GAN, GANAB, GAPVD1, GARIN1B, GARS1, GAS6, GATAD2B, GATD3, GBA1, GBA2, GBE1, GBF1, GC, GCAT, GCLC, GCN1, GDI1, GDI2, GDPD3, GEMIN5, GET3, GFM1, GFPT1, GFUS, GGACT, GGCX, GGH, GGT5, GGT6, GHITM, GIPC1, GIT1, GK, GLB1, GLB1L, GLG1, GLO1, GLRX3, GLUD1, GLUL, GMDS, GMFB, GMPPA, GMPPB, GMPS, GNA11, GNA13, GNAI2, GNAI3, GNAQ, GNAS, GNB1, GNE, GNG12, GNL1, GNS, GOLGA2, GOLGA3, GOLGA4, GOLGB1, GOLPH3L, GOLT1B, GORASP1, GORASP2, GOT1, GOT2, GPAA1, GPC6, GPD1L, GPD2, GPHN, GPI, GPNMB, GPRC5C, GPRC5D, GPS1, GPX1, GPX2, GRB2, GRB7, GRHPR, GRIPAP1, GRN, GRWD1, GSDMA, GSK3A, GSK3B, GSN, GSPT1, GSR, GSS, GSTK1, GSTO1, GSTP1, GTF2I, GTPBP4, GUK1, GUSB, GYS1, H2AC18, H6PD, HACD3, HACE1, HACL2, HADH, HADHA, HADHB, HAPLN1, HAPLN3, HARS1, HAT1, HDAC6, HDDC3, HDGF, HDHD3, HDLBP, HEBP2, HECTD3, HELZ2, HEXA, HEXB, HGS, HGSNAT, HIBCH, HID1, HIP1, HIP1R, HK1, HK2, HLA-DQB2, HM13, HMCN1, HMCN2, HMGB1, HMGCL, HMGCS1, HMOX1, HMOX2, HNRNPA2B1, HNRNPA3, HNRNPAB, HNRNPC, HNRNPD, HNRNPDL, HNRNPF, HNRNPH1, HNRNPH2, HNRNPH3, HNRNPK, HNRNPL, HNRNPM, HNRNPR, HNRNPU, HNRNPUL1, HNRNPUL2, HOOK3, HP1BP3, HPCAL1, HPRT1, HS1BP3, HSD11B1, HSD17B10, HSD17B12, HSD17B4, HSDL1, HSDL2, HSP90AA1, HSP90AB1, HSP90B1, HSPA1L, HSPA4, HSPA4L, HSPA5, HSPA8, HSPA9, HSPB1, HSPB6, HSPBP1, HSPD1, HSPE1, HSPG2, HSPH1, HTATIP2, HTRA1, HUWE1, HYI, HYOU1, IARS1, IARS2, ICAM1, IDE, IDH1, IDH2, IDH3A, IDH3B, IDH3G, IFI44L, IGBP1, IGF2R, IGFBP2, IGFBP4, IGFBP5, IGFBP7, IGSF3, IGSF8, ILF2, ILF3, ILK, ILKAP, IMMT, IMPA1, IMPDH2, INPP4A, INPP5K, INTS10, INTS2, IPO4, IPO5, IPO7, IQGAP1, IQGAP2, IRAK4, IREB2, IRF3, ISG15, ITGA1, ITGA2, ITGA3, ITGA5, ITGA6, ITGAM, ITGAV, ITGB1, ITGB4, ITM2B, ITPR1, ITPR3, IVD, IVL, IVNS1ABP, JAK2, JMJD7, JUP, KARS1, KCNAB2, KCTD12, KDM1A, KHDRBS1, KHSRP, KIAA1217, KIAA2013, KIF13B, KIF5B, KIFC1, KLK10, KLK5, KLK9, KNG1, KPNA3, KPNA4, KPNB1, KRAS, KRT1, KRT10, KRT14, KRT18, KRT75, KRT80, KRT86, KTN1, L2HGDH, LACTB2, LAD1, LAMA1, LAMA3, LAMA4, LAMB1, LAMB2, LAMB3, LAMC1, LAMC2, LAMP1, LAMP2, LANCL1, LAP3, LARP1, LARS1, LASP1, LBP, LCP1, LDAH, LDHA, LDHB, LDHD, LDLR, LEMD2, LETM1, LGALS1, LGALS3, LGALS8, LGALS9, LGALSL, LGMN, LHPP, LIG3, LIMA1, LIMD1, LIN7C, LIPG, LLGL1, LLGL2, LMAN1, LMAN2, LMNA, LMNB1, LMNB2, LMO7, LONP1, LONP2, LOXL2, LOXL3, LPCAT2, LPL, LPP, LRBA, LRG1, LRP1, LRP2, LRPAP1, LRPPRC, LRRC40, LRRC47, LRRC59, LRRC8A, LRRFIP1, LSG1, LSM1, LSM3, LSM8, LSR, LSS, LTA4H, LTBP2, LTF, LUC7L3, LYPD3, M6PR, MACF1, MACROD1, MACROH2A1, MAGT1, MAMDC2, MAN2A1, MAN2B1, MAN2C1, MANBA, MAOA, MAOB, MAP1B, MAP1S, MAP2K3, MAP3K20, MAP4, MAP4K4, MAPK1, MAPK14, MAPKAPK3, MAPKAPK5, MARCKS, MAT2A, MAT2B, MATN4, MATR3, MAVS, MBLAC2, MBOAT7, MCAT, MCCC1, MCCC2, MCM2, MCM3, MCM4, MCM5, MCM6, MCM7, MCU, MDH1, MDH2, ME1, ME2, MECR, MELTF, MEMO1, MET, METAP2, METTL26, MFGE8, MFN2, MFSD6, MGAM2, MGAT1, MGP, MGST1, MGST3, MIA2, MICAL1, MIEN1, MLEC, MLST8, MME, MMP2, MMP8, MMP9, MMRN2, MMS19, MNDA, MOGS, MON2, MOV10, MPI, MPO, MPRIP, MPST, MRC2, MRI1, MROH1, MRPL23, MRPL39, MRPL4, MRPL53, MRPS26, MRPS27, MRPS34, MRPS9, MSH2, MSMO1, MSN, MSRA, MT-CO2, MTA2, MTAP, MTARC2, MTCH1, MTCH2, MTDH, MTHFD1, MTHFD1L, MTMR6, MTMR9, MTOR, MTX1, MUC5B, MVD, MVP, MYBBP1A, MYEF2, MYG1, MYH10, MYH11, MYH14, MYH7, MYH9, MYL6, MYL9, MYLK, MYO18A, MYO19, MYO1B, MYO1C, MYO1D, MYO5A, MYO5B, MYO6, MYOF, NAA10, NAA15, NAA25, NAE1, NAGA, NAGK, NAGLU, NAGPA, NAMPT, NANS, NAP1L1, NAP1L4, NAPA, NAPRT, NARS1, NASP, NAT10, NBAS, NBEAL2, NCAPD2, NCAPG, NCAPH, NCBP1, NCCRP1, NCK1, NCKAP1, NCKIPSD, NCLN, NCOA5, NCSTN, NDOR1, NDRG1, NDRG2, NDUFA10, NDUFA12, NDUFA13, NDUFA2, NDUFA9, NDUFB10, NDUFB4, NDUFB7, NDUFB8, NDUFC2, NDUFS1, NDUFS2, NDUFS3, NDUFS8, NDUFV1, NDUFV2, NECTIN1, NECTIN2, NECTIN4, NEDD4, NEK9, NELFB, NES, NFIB, NFKB1, NFKB2, NFS1, NHERF1, NHERF2, NIBAN1, NIBAN2, NID1, NID2, NIPSNAP1, NIPSNAP2, NIT1, NIT2, NLRX1, NMD3, NME1, NME2, NMRAL1, NMT1, NNT, NOB1, NOL6, NONO, NOP2, NOP56, NOP58, NPC1, NPC2, NPEPL1, NPEPPS, NPM1, NPNT, NQO1, NRDC, NRM, NRP1, NRP2, NSDHL, NSF, NSFL1C, NSUN2, NT5C2, NT5DC2, NUB1, NUCB1, NUCB2, NUCLEOLIN, NUDC, NUDCD1, NUDT21, NUDT3, NUMA1, NUP107, NUP155, NUP160, NUP188, NUP205, NUP43, NUP54, NUP93, NUP98, NXN, OAS1, OAS2, OAS3, OAT, OCIAD1, OGA, OGDH, OGFR, OGT, OPA1, OPTN, OS9, OSBPL3, OSBPL5, OSBPL8, OSGEP, OSTF1, OSTM1, OTUB1, OVCA2, OXCT1, OXSR1, P2RX7, P3H1, P3H3, P4HA1, P4HA2, P4HB, PA2G4, PAAF1, PABPC1, PABPN1, PACSIN2, PACSIN3, PADI1, PADI2, PAFAH1B1, PAFAH1B2, PAFAH1B3, PAICS, PAK2, PAK4, PALLD, PALM2AKAP2, PAPSS1, PARK7, PARP1, PARP12, PARP14, PARP3, PARP6, PARVA, PAXX, PBDC1, PBXIP1, PC, PCBD1, PCCA, PCCB, PCDH12, PCK2, PCMT1, PCNA, PCYOX1, PCYOX1L, PCYT1A, PDCD10, PDCD4, PDCD6, PDCD6IP, PDF, PDGFRB, PDHA1, PDHB, PDIA3, PDIA4, PDIA5, PDIA6, PDK3, PDLIM1, PDLIM4, PDLIM5, PDP1, PDS5A, PDXDC1, PDXK, PEA15, PEBP1, PELP1, PEPD, PERP, PES1, PEX11B, PEX5, PFAS, PFKL, PFKM, PFKP, PGAM5, PGD, PGGHG, PGK1, PGLS, PGM1, PGM2, PGM3, PGRMC1, PGRMC2, PHB1, PHB2, PHF5A, PHLPP2, PHPT1, PI4K2A, PI4KA, PIGK, PIGR, PIGS, PIN1, PIP, PIP4K2C, PIR, PITHD1, PITPNA, PITRM1, PKN1, PKP2, PKP3, PLA2G3, PLA2G4A, PLA2G4E, PLAA, PLAT, PLBD2, PLCB3, PLCD1, PLD2, PLD3, PLEC, PLEKHA6, PLG, PLIN2, PLIN3, PLIN4, PLOD1, PLOD2, PLOD3, PLRG1, PLS3, PLSCR1, PLSCR3, PLXNB2, PM20D1, PML, PMM2, PMPCA, PMPCB, PMVK, PNKP, PNMT, PNN, PNP, PNPO, PODN, POFUT2, POGLUT1, POGLUT3, POLDIP2, POLDIP3, POLR1B, POLR2A, POLR2B, POLR2H, POR, PORCN, POSTN, PPA1, PPAT, PPFIA1, PPFIBP1, PPFIBP2, PPIA, PPL, PPM1A, PPM1F, PPOX, PPP1CB, PPP1CC, PPP1R12A, PPP1R13L, PPP1R1B, PPP2R1A, PPP2R2A, PPP2R5D, PPP2R5E, PPP3CB, PPP4R1, PPP5C, PPP6R3, PPT1, PRCP, PRDX1, PRDX2, PRDX3, PRDX4, PRDX5, PRDX6, PREB, PREP, PRICKLE2, PRKAA1, PRKAR1A, PRKAR2A, PRKCD, PRKCI, PRKCSH, PRMT1, PRMT5, PRMT7, PRNP, PROCR, PROM2, PRPF19, PRPF31, PRPF6, PRPF8, PRPS1, PRPSAP1, PRRC1, PRSS22, PRXL2A, PSAP, PSAT1, PSMA1, PSMA2, PSMA3, PSMA5, PSMA6, PSMA7, PSMB1, PSMB10, PSMB2, PSMB3, PSMB4, PSMB5, PSMB6, PSMB9, PSMC1, PSMC2, PSMC3, PSMC4, PSMC5, PSMD1, PSMD11, PSMD12, PSMD13, PSMD14, PSMD2, PSMD3, PSMD4, PSMD5, PSMD7, PSMD8, PSMD9, PSME1, PSME2, PSME3, PSME4, PSMG1, PSPC1, PSPH, PTBP1, PTGES2, PTGFRN, PTGIS, PTGR1, PTGR3, PTK7, PTMA, PTPA, PTPN1, PTPN11, PTPN12, PTPN23, PTPRF, PTPRK, PTPRZ1, PUF60, PUM3, PVR, PXDN, PYCR1, PYCR3, PYGB, PYGL, PYROXD2, QARS1, QKI, QSOX1, QSOX2, RAB10, RAB11FIP1, RAB14, RAB18, RAB21, RAB27A, RAB2A, RAB34, RAB35, RAB3GAP1, RAB3GAP2, RAB3IL1, RAB43, RAB4A, RAB4B, RAB5A, RAB5B, RAB5C, RAB6A, RAB7A, RAB8A, RAB8B, RABAC1, RABEPK, RABGGTA, RABIF, RABL6, RAC1, RACK1, RAD21, RAD23A, RAD23B, RAD50, RALB, RALY, RAN, RANBP1, RANBP2, RAP1B, RAP1GDS1, RARS1, RASA1, RAVER1, RBBP4, RBM10, RBM12, RBM14, RBM15, RBM25, RBM3, RBM39, RBM47, RBM8A, RBMX, RBP4, RCC1, RCC2, RCN1, RCN3, RDH12, REL, RELA, RELCH, RELL1, RETSAT, RFC4, RFTN1, RHOA, RHPN2, RIDA, RIGI, RILPL1, RIN1, RIOX1, RIOX2, RIPK3, RNASEL, RNF170, RNF213, RNH1, RNPEP, RO60, ROCK2, RPAP1, RPE, RPL10A, RPL12, RPL13, RPL13A, RPL14, RPL15, RPL18, RPL18A, RPL19, RPL21, RPL22, RPL23, RPL24, RPL27, RPL27A, RPL3, RPL30, RPL35, RPL5, RPL6, RPL7, RPL7A, RPL8, RPL9, RPLP0, RPLP2, RPN1, RPN2, RPRD1B, RPS10, RPS11, RPS12, RPS13, RPS14, RPS15A, RPS18, RPS2, RPS20, RPS21, RPS24, RPS26, RPS28, RPS3, RPS3A, RPS4X, RPS5, RPS6, RPS7, RPS8, RPSA, RRAS, RRAS2, RRBP1, RRM1, RRP12, RRP9, RRS1, RSL1D1, RTCA, RTCB, RTKN, RTN4, RTRAF, RUFY1, RUSF1, RUVBL1, RUVBL2, RWDD4, S100A11, S100A12, S100A14, S100A16, S100A2, S100A8, S100A9, SACK1H, SACM1L, SAFB2, SAMD9L, SAMHD1, SAMM50, SARDH, SARS1, SART3, SBF1, SBNO2, SCAMP2, SCAMP3, SCARB2, SCCPDH, SCEL, SCLY, SCPEP1, SCRIB, SCRN2, SDHA, SDHB, SDR9C7, SEC11A, SEC11C, SEC13, SEC14L4, SEC22B, SEC23A, SEC23B, SEC23IP, SEC24A, SEC24B, SEC24C, SEC24D, SEC31A, SEC61A1, SEC61B, SEC62, SEL1L, SELENBP1, SELENOT, SEMA3C, SEPHS1, SEPTIN10, SEPTIN11, SEPTIN2, SEPTIN7, SEPTIN8, SEPTIN9, SERBP1, SERPINB1, SERPINB10, SERPINB5, SERPINB8, SERPINB9, SERPINC1, SERPINE2, SERPINH1, SET, SETD3, SF1, SF3A1, SF3A3, SF3B1, SF3B2, SF3B3, SFN, SFPQ, SFXN1, SFXN3, SGSH, SGTA, SH3BGRL3, SH3BP1, SH3GLB1, SH3GLB2, SHMT1, SHMT2, SHTN1, SIGMAR1, SIL1, SIRT5, SKIC2, SKP1, SLC12A2, SLC12A9, SLC1A5, SLC25A1, SLC25A10, SLC25A11, SLC25A12, SLC25A13, SLC25A20, SLC25A24, SLC25A3, SLC25A4, SLC25A5, SLC27A3, SLC27A4, SLC29A1, SLC2A1, SLC2A4, SLC30A7, SLC3A2, SLC44A1, SLC45A2, SLC4A1, SLC4A1AP, SLC5A6, SLC75A1, SLK, SLPI, SLTM, SMARCA2, SMARCA4, SMARCA5, SMARCC2, SMARCD2, SMARCE1, SMC1A, SMC2, SMC3, SMPD1, SMPD2, SMPDL3A, SMTN, SMU1, SMUG1, SNAP23, SNAPIN, SND1, SNRNP200, SNRNP40, SNRNP70, SNRPA1, SNRPD1, SNRPD2, SNRPD3, SNRPG, SNTB1, SNTB2, SNU13, SNX1, SNX18, SNX2, SNX27, SNX3, SNX4, SNX6, SNX7, SOAT1, SOD1, SOD2, SOD3, SORBS1, SORBS2, SORBS3, SORT1, SPAG9, SPARC, SPCS2, SPINK5, SPINT1, SPNS1, SPON1, SPR, SPTAN1, SPTB, SPTBN1, SPTBN2, SPTLC1, SPTLC2, SQOR, SQSTM1, SRBD1, SRC, SREK1, SRGAP2, SRI, SRP68, SRPRA, SRPRB, SRPX, SRRM2, SRRT, SRSF1, SRSF10, SRSF2, SRSF3, SRSF7, SRSF9, SSB, SSH3, SSR4, SSRP1, SSU72, ST13, ST14, ST3GAL1, ST6GAL1, STAG1, STARD10, STAT1, STAT2, STAT3, STAT5A, STAT6, STAU1, STC1, STEAP2, STIM1, STIP1, STOM, STOML2, STRAP, STRN, STRN3, STT3A, STT3B, STUB1, STX10, STX7, STXBP2, STXBP3, SUB1, SUCLA2, SUCLG2, SUGT1, SULT1A1, SULT2B1, SUMO1, SUN1, SUN2, SUOX, SUPT16H, SUPT5H, SURF4, SUSD2, SWAP70, SYNCRIP, SYNE2, SYNJ2BP, SYNM, SYNPO, SYNPO2, SYTL1, SYVN1, TAB1, TAGLN, TAGLN2, TAP1, TAPBP, TARDBP, TARS1, TARS2, TAX1BP3, TBC1D4, TBC1D5, TBC1D9B, TBCA, TBCD, TBCE, TBL2, TCAF2, TCEA1, TCERG1, TCF25, TCIRG1, TCP1, TECR, TEP1, TEX10, TF, TFCP2, TFPI2, TFPT, TFRC, TGFB1I1, TGFBI, TGFBR3, TGM2, THADA, THBS1, THOC6, THOP1, THRAP3, THUMPD1, THY1, TICRR, TIMM10B, TIMM44, TIMM8A, TIMM8B, TIMMDC1, TIMP1, TIMP3, TINAGL1, TJP1, TJP2, TJP3, TKFC, TKT, TLN1, TLN2, TM9SF1, TM9SF2, TM9SF3, TM9SF4, TMED2, TMED4, TMED5, TMED7, TMED9, TMEM106B, TMEM132B, TMEM160, TMEM256, TMEM33, TMEM43, TMEM87A, TMEM91, TMLHE, TMOD2, TMPO, TMPRSS11E, TMT1A, TMX1, TNC, TNFAIP2, TNPO1, TNPO3, TNRC6B, TNS1, TNXB, TOM1, TOMM22, TOMM70, TOP1, TOP2B, TOR1AIP1, TPBG, TPD52L2, TPI1, TPM1, TPM3, TPM4, TPMT, TPP1, TPP2, TPR, TPT1, TRA2A, TRA2B, TRADD, TRAP1, TRAPPC11, TRAPPC3, TRAPPC4, TREX2, TRIM29, TRIOBP, TRIP10, TRIP12, TRRAP, TSLIG3B, TSN, TST, TSTD1, TTC38, TTLL12, TUBA4A, TUBB, TUBB4A, TUBB4B, TUBB6, TUBGCP3, TUFM, TWF1, TWF2, TXNDC5, TXNL1, TXNRD1, TYMS, U2AF1, U2AF2, U2SURP, UBA1, UBA2, UBA3, UBA6, UBA7, UBE2K, UBE2L6, UBE2M, UBE2O, UBE2S, UBE2V1, UBE2Z, UBE3C, UBE4A, UBE4B, UBL4A, UBQLN1, UBR4, UBR5, UBXN1, UBXN4, UCHL3, UCHL5, UFD1, UFL1, UGDH, UGGT1, UGP2, UHRF1, UMPS, UNC119B, UNC45A, UPF1, UPF2, UPP1, UQCR10, UQCRB, UQCRC1, UQCRC2, UQCRFS1, UQCRH, UQCRQ, UROD, USO1, USP10, USP14, USP24, USP39, USP4, USP47, USP5, USP9X, UTRN, VAMP3, VAMP8, VARS1, VASN, VASP, VAT1, VCAN, VCL, VCP, VDAC1, VDAC2, VIL1, VIM, VPS11, VPS13C, VPS18, VPS26A, VPS26B, VPS26C, VPS28, VPS29, VPS33A, VPS35, VPS45, VPS4B, VPS51, VWA1, VWA2, VWA8, WARS1, WASF2, WASHC4, WASHC5, WASL, WDFY1, WDR1, WDR11, WDR18, WDR26, WDR43, WDR45, WDR6, WFS1, WLS, WNT5A, XAB2, XPNPEP1, XPO1, XPO4, XPO7, XRCC5, XRCC6, XRN2, YARS1, YARS2, YBX1, YBX3, YES1, YWHAB, YWHAE, YWHAG, YWHAH, YWHAQ, YWHAZ, ZC3HAV1, ZDHHC2, ZFPL1, ZNF185, ZNF326, ZNF428, ZPR1, ZW10, ZYX
